Paper: PMC7694198
Source: Rummagene, which extracts columns of genes from supplementary tables. Genes are given as human symbols even where the study used another organism, and not in the table's order.

Column: cancers-12-03253.nxml--Associated_DUB
Genes (10): ATXN3 BAP1 USP1 USP21 USP22 USP28 USP36 USP7 USP8 ZC3H12A
